Paper: PMC13547591
Gene lists read by software from the paper's tables and supplementary files (Rummagene). Names were converted to human gene symbols, whatever the organism studied; row order is not kept.

Column: CAM4-15-e72261-s002.pdf-4-Unnamed_1
Genes (5): CD99 GZMA AREG CRTAM CD6

Column: CAM4-15-e72261-s001.xlsx-TABLE_S2-TABLE_S2_Exausted_T-cell_marker_genes
Genes (42): IL2RB ITM2A LAG3 NAB1 TNIP3 NEDD9 BUB1 ETFB TOX SLC2A8 ENTPD1 HMGB2 MKI67 LGALS3 GCNT1 PMF1 ACOT7 SLC43A3 KCNK5 PSMD9 PLSCR1 TIGIT FABP5 SDF2L1 RAD21 PDCD1 GZMA SUB1 MCM3 MIS18BP1 FUT8 TNFRSF9 KLRC1 PSMB8 TNFSF4 PSMA1 CSF1 SRGAP3 HAVCR2 EZH2 CTLA4 TANK

Column: CAM4-15-e72261-s001.xlsx-TABLE_S4-TABLE_S4_DAReg_lists_of_thyrocyte
Genes (163): USF2 KLF15 JUND FOXD1 LYL1 ZNF296 PLAG1 POLR3G GATA5 BATF HDAC2 E2F1 ATF3 ERG SPIB HNF4G ETV1 TAF7 IKZF1 HESX1 CHD2 RAD21 IRF1 SNAI1 CEBPA TBPL2 RELA EGR1 RXRG GSC THAP11 TWIST2 SOX13 TWIST1 GTF2B TPPP TBX15 ZNF530 ZNF112 CEBPB RARA ETV3 OTP ALX3 TCF7L2 LMO2 EN1 ZNF285 LBX2 FOXC2 IRF8 POLR2A FOXJ2 NHLH1 ZNF691 ZBTB7A HOXC5 ZNF561 DLX1 ZNF607 RUNX3 GATA2 ZNF284 PBX3 YBX1 DMBX1 PAX1 ZNF562 ETS1 HMGB3 ZNF319 MYB NR1D1 VAX1 ONECUT1 MSX1 PRRX1 IRX4 ETV7 SIX2 SOX9 EOMES CEBPD NFE2L2 HEY2 TPI1 OTX1 E2F8 OSR1 PAX7 FOXJ1 SOX3 NFIC REL EN2 CREM POU2F1 KDM5B MECP2 NKX3-1 STAT3 MEIS3 JUN FOXK2 HOXA9 MAPK1 RCOR1 SMARCA4 KLF5 TBX21 SHOX2 ZNF71 ZNF91 JUNB ELF1 ASCL2 ZSCAN16 APEX2 TAL1 HOXB2 YY1 SIRT6 FOXP3 SOX8 RFX4 FOXA2 TBX1 DAB2 ONECUT2 TP63 OVOL1 ZNF287 ZNF726 TEAD1 ZNF787 FOXF2 PITX1 LEF1 E2F7 FOXS1 FOXD4 KLF6 HES5 WT1 SOX4 SPI1 BARX1 POU1F1 ATF6 CUX1 FOS SOX11 ZNF536 ZNF853 BCLAF1 FOXP1 BARX2 CHD1 NKX2-8 MSX2 TP73 FOSB ZNF879

Column: CAM4-15-e72261-s001.xlsx-TABLE_S5-TABLE_S5_Differentially_expressed_genes_of_fibroblasts
Genes (1082): SEPTIN4 DUSP2 POSTN PLAC8 ANXA1 MNDA MEF2B ARLN MRTFA TPM2 MGLL AGAP1 COMTD1 RGS1 GPRC5C TAGAP OSTC SERPINH1 ZNF638 REL MSX1 SEPTIN10 ZFYVE28 MT-ND4 NRXN3 CNTN4 AGT ROR1 THRA TNFAIP3 MT-ND3 CLDN1 GZMK MRC1 PDE4D IFITM1 AP2M1 ZNF580 STARD13 ID3 TANC1 FN1 HYI MCAM KLHL29 FOXC1 CRTAP GZMB ITM2B ICMT ZC3H12D UCP2 OLFML2A KCNJ8 C1QC KLRB1 BATF3 CD80 MRPL16 EPS8L1 ODAD3 ELOVL4 CD58 GRID1 SLC25A6 KALRN LDLRAD4 MCF2L2 ACTA2 SERTAD1 YIF1A RUVBL2 MS4A6A COL6A1 SPRY2 MT-ND1 LRRC32 ZNF677 EXT1 SNX29 PTP4A3 PCDH18 PTN GARNL3 MSC LRRC8D SYNJ2BP ZSWIM6 SIK2 TUBB HCAR2 PTPRJ GJA4 RAB11B TCEAL7 LY86 ZNF703 S100A9 MARCKS C5orf15 PLAC9 PELI2 ID1 ABCG1 LAIR2 HIGD1B LRRC8C NHS SAMSN1 CD2 ESYT2 CNOT6L MPG RBM15B DLC1 PRAF2 JMJD8 RABAC1 PRKG1 LMOD1 LSP1 CASP8 FZD10 ADAMTS1 AREG ST18 GNA11 CXCL13 HSPB1 SPARCL1 OLR1 P4HA2 APEH ARID1B BIN2 FJX1 ALOX5AP MBP TTC28 TIMM10 CNTNAP1 CTDNEP1 MEST CLEC11A LAMA2 STEAP4 PID1 CTLA4 MT-ATP8 MPZL3 CCL22 ARL16 DOCK1 SELENON APOE ATXN7L3B MAGI3 ADIRF LPAR3 THAP5 PDE10A TOX HLA-DQA1 PHLDA1 MAP9 TNFSF15 SLA CCDC88C ID4 SELENOM MCTP1 SOX9 SDHAF3 STK25 ANKS1B ICOS ICAM3 ARHGAP15 GSTA4 OSR2 IL2RA CD300LF CD5 ARL15 LY6E MT-ATP6 VPS4A A4GALT TPBG RAPGEF1 CD83 ATP5PO BEX3 FMNL1 SLC39A1 DTHD1 CARD11 GUCY1B1 PDLIM2 DLX5 EPB41 HLA-DQA2 TREM1 PTPMT1 BCAS3 KLHL6 SERPINE2 CZIB CYTH1 SOD3 DOCK8 EMB C1GALT1C1 CRISPLD2 NCR1 TMSB4X CNRIP1 C1QTNF6 SGCB SULF1 SYDE1 CD44 NRG3 SLC6A9 SAMD3 PTK2B ITK SAMD4A VPS13B EFEMP2 SSTR2 RASSF5 SLC39A11 CD63 IFIT1 C1orf56 PGRMC1 RRAS NAALADL2 C16orf54 ECE1 IGFBP6 SOX6 HOXC9 SMIM10 ZNF581 RTL8C FSAF1 PLEK LAPTM4A INPP5D OSBPL1A GIMAP4 GLRX5 SEMA4A VANGL1 COX4I2 CSRP2 CD3D NABP2 LRRCC1 CYP1B1 PTPN7 SYNJ2 CPVL CLIP3 PRSS23 CD27 STK3 LYPD1 JAML STRBP RNF19A NR2F2 FNDC4 STEAP1 NDN CLEC10A SPTSSA KCNAB1 FAAH2 HEY2 BICC1 RNF125 ARL4C IGFBP7 EZR FOS GIMAP7 PDE3A TRIP10 AGRN JUN GPR132 CCN1 ELOVL5 GPX7 SH3TC1 RASGRP1 PTPRC HDGFL2 GPR65 B3GAT3 TADA3 LGALS1 HOXB2 HTR1F LPCAT2 TUBB2B INTS6 PLA2G5 CLNK CAVIN1 ITGAL HEY1 PIK3R5 NR2F6 PTPRM BACE1 ZMAT5 PRELP CBLN4 ALKBH7 TPPP3 TCIM C1orf216 UQCC3 THY1 IKZF1 CTIF ITPRIPL2 RBPJ SYTL3 CD6 HLA-DPB1 MRPS18A SOX5 IFIT3 SBF2 ARHGAP1 SFMBT2 SLC16A10 TBXAS1 GAPT SLC6A1 RGS5 ZNF831 IFI27 ISG20 NIBAN1 SEMA5A CLEC17A THBS4 SERPING1 CCDC69 PRF1 MPP7 CLEC2D PRSS35 MYG1 PKIB ADAMTS4 HLA-DQB2 TMEM205 ATXN1 FKBP1B MCUB ATP1A2 RRAGA CAVIN3 TYROBP CD1A MT-CO2 S100A8 H1-3 SLIT2 RYR3 NR3C1 GRAMD1B STAT4 POGLUT3 KSR2 CD37 REM1 CSF2RA SGCD PRKCH ING1 RND3 GLCCI1 KDM6A FAM13C GLIS3 PARVG CD48 KANK2 CORO1A VAMP8 MOCS2 ATP8B4 FCGBP NDUFV1 POLR2M MYL6 CRIP2 PLOD1 WFDC1 PURA MAGEF1 SLC43A2 NR2F1 IL1RN DACT1 CRYBG1 CNN3 CCL26 LDB2 ITGAX COXFA4L2 SCN4B PPP1R14A FYB1 RGS10 HSPA14 SERPINI1 TMEM98 RHOC CAV1 CD96 LCP2 RTL8A LPL TRAF3IP3 GZMH ABTB3 APBB1IP HRC THEMIS MYO1D STBD1 DOK6 SLC39A6 STON1 IL32 CAPG SELENOW MGP ANKRD29 GPAT3 ITGAM BICDL1 BST2 GGCT HSPB2 CDK14 PDLIM1 BORCS8 MT-CYB CAMK4 FKBP7 BIRC3 KDELR2 GALNT2 NFATC2 SLC9A7 AK1 DCLK1 GLYATL1 P2RY10 ATP2B1 CD151 CTSF IL10RA CD69 SOCS5 RASD1 RAB34 IKZF3 DCN MYBL1 SORBS3 FAM174A PARD3B DLL1 CCR2 CERCAM CLEC7A CTSK GPR183 CD300LB GAMT TMEM132A RARRES2 RASGEF1B ELMO1 CUEDC2 ARHGAP9 RAPGEF2 SERPINF1 FOXC2 HES5 DSTN CD28 AOAH ISYNA1 STXBP2 MGAM PLCB1 BEX4 TUBB2A ISLR SKAP1 TSHZ2 ZBED11 FIS1 CD59 LYN LRRC10B SNAI2 LINGO1 IL1B OAZ2 RPS4Y1 EGFL7 RASSF2 TUBA1A NT5DC2 ZNF428 MARVELD1 HSPB8 PRKCE ECM2 MYLK PRKCB PMEPA1 GADD45GIP1 TMC8 LZIC CD207 IL2RG CILK1 SLC39A3 NCKAP1L MAML2 RALGAPA1 FCGR2A MT-ND4L CCL4 PYHIN1 CARD16 TMED1 YBEY CALD1 FKBP8 DEF6 PSTPIP1 TC2N CDCP1 PTPN22 NES CA10 SPRY4 CD70 GPR4 C8orf82 CD81 TMEM35B DACT3 COX7A1 RBM43 FYN TPM1 TIMM13 NOTCH3 ADARB2 GPHN TCEAL8 STK4 KYNU MS4A7 HIC1 LEPROT FCER1A MAGED2 HLA-DRA CEP112 CTSS DRG2 C1orf54 SPOCK2 S100B PTPRG KLHDC8B CLEC5A MXRA5 ZAP70 EXTL2 IGFLR1 ADISSP B4GALT2 SLC75A1 DGCR6L PPP2R5C VCAM1 GPKOW FCGR3A LTV1 CREM TMEM179B CABP1 HLA-DQB1 RCN3 TNFRSF18 ECSIT ECRG4 TLN2 IL22RA2 MBD5 SMOC2 DUT EID1 MMP11 SLC25A23 TAX1BP3 ITGB1 DPCD LPXN SH2D1A ADRA1A FKBP10 FEZ1 CSRP1 PPIC SP140 LGALS3BP PLK2 IL7R PRKCA EBF1 ZFAND3 AEBP1 LAYN RUNX3 CLEC12A RHOH SSRP1 TNFRSF1B DAPP1 MOCS1 ABCA1 IFITM3 FAM162B ADH5 ATP1B2 RAC2 PRADC1 BAMBI CYTIP HCFC1R1 MAGEH1 CD248 C12orf57 TPM3 CXCR4 NRARP MT-CO1 PDE1C LUM PCYOX1 ITGB2 FRZB CD7 FGR NGRN HLX TRAT1 ACAP1 SELENOP TIGIT CYC1 SLC41A2 NTHL1 MT1M CCR5 DNAJB4 FKBP2 CALHM2 NHSL2 TMEM165 INO80E FKBP14 CD3E RETREG1 EDNRB NFATC1 VAMP5 IPCEF1 CST3 NFE2L1 RBM47 CD84 EVI2A SASH1 TMEM156 KRT10 CENPM PRRX2 SPI1 LSM10 GRB10 CHRD ZNF503 NOA1 CST7 NDUFB7 MYO1F KCNE4 SCML4 CIITA MYC CYRIB SYT11 OLFML2B TUSC1 PIN1 CSTA ZNF358 CAMK2N1 MACF1 SRGN C11orf96 GAS7 NDC80 GNG11 PRDX4 INAFM1 NDUFB4 PDLIM4 MAGI1 SPN MEA1 ALOX5 HES4 CTHRC1 CDKN2C TUBA4A VKORC1 AIF1 ARMCX1 ELF1 CDC42EP3 CDKN1C TGFB1I1 SDS GRHPR POPDC2 MRPL35 CACNA1C ANKRD36B SLC39A7 PDCD1 AUTS2 CCR10 PEAR1 ANK3 OLFM1 BCL11B CD247 RGS16 S100A4 NT5C3B HLA-DRB5 TESPA1 CORO2B COXFA4L3 PARD3 LTB OSBPL6 APOC1 LINGO2 MYL9 ARL3 SLA2 PCDHB4 ACYP1 TIAM1 FXYD1 S100A10 LCP1 PCDHGC3 GNA15 PSMD3 SLC29A1 IGFBP4 MXRA8 PLCG2 MXRA7 HACL2 LAT CAV2 C1orf198 IFTAP ANGPTL1 LRMDA CCDC102B HES1 FNDC3B CD53 HSD11B2 ANXA6 SIX1 ALCAM PCOLCE PTK2 B3GNT5 TRIO PHGDH RASL11A LAPTM5 COA3 LCA5 RBP1 MARCKSL1 LRRC17 SPARC ACTG2 MFGE8 SIRPG UNC5C TCEA2 EDNRA MTIF3 MMP14 EXOC4 CISD1 IER5L PGF ZNF768 PACSIN3 GZMM AKNA SPRY1 RTL8B CDC42EP1 HLA-DPA1 MT-CO3 IFI6 APOLD1 LARGE1 FAM229B HAAO TNFRSF4 CYGB PYURF FGF14 TMEM176A LST1 ABLIM3 SOCS3 C1QTNF4 LHFPL2 RASAL3 MYH11 P2RY8 LGALSL TMEM185A RGCC PRXL2A LAMP5 HOMER1 CD9 APCDD1 CDH6 HCLS1 GAB1 ARAP2 RGS4 C1R H1-0 IFT22 TINAGL1 MTRF1L COL5A1 UROD STX11 UBE2E2 PREX1 PDLIM3 FCMR TIMP1 APOD EPB41L1 RNASEH2C IMPDH2 ATP5F1C COLEC11 PDGFA APBB2 GNLY KCNT2 IRAG2 RBMS3 GNG2 C1QTNF2 HTRA3 RASGRP2 CLIP2 ERGIC3 EVA1B HCST TMEM47 HPGDS ITM2C FZD1 ASPN UBR3 ECM1 MFAP2 NSMCE4A C1orf122 ADGRF5 CD3G GGT5 GZMA RHBDL2 MCOLN2 TMEM204 TMEM120A STK17B C11orf24 PALM2AKAP2 SORL1 RNASE6 SLAMF6 HAVCR2 CCDC102A ESAM MICAL2 GK DBNDD2 AVPR1A PDE4B PKIA SOCS2 SIPA1L1 MTSS1 CD74 RERE ARHGAP30 SHOX2 NDUFB10 RAB6B KLRK1 ABLIM1 FPR3 CD38 NELL2 ANAPC13 FAHD2A GAS2L1 TBX2 CD226 RASL12 GATA2 INSYN2B DOCK4 CD52 IRAG1 MDK GDE1 CD86 GPRIN3 CCN2 RCN1 IFI30 PARP15 DIP2C F10 CDC42SE2 ATP8A1 RIPOR2 ZBTB20 LCK FOXS1 MT-ND5 DHRS4L2 SELL OLFML3 SEMA4D KDELR3 PCGF2 KDELR1 IQGAP2 CCL5 LYZ CCR7 CHST2 EVI2B TCEAL4 PLXDC2 ZNF804A EHD2 ECH1 CTSW PPP1R16B COL3A1 FBXL7 ZNF226 ARHGEF17 LDOC1 H2AJ ITM2A IGSF6 LARP6 TG ADGRA2 CINP PBX3 ARHGAP32 BGN ACAN CPE WAS SLC38A1 NCF1 TAGLN PRKCQ CCL2 PROCR FAHD1 TGFB3 DKK3 TSPAN31 C7 GSTM3 PTGDS FBLIM1 GUCY1A1 ATOX1 MEIKIN TSPAN3 COL1A2 CYP4X1 NLRP3 CDH13 MT2A CRYAB TMEM176B TCEAL9 NHERF2 TIAM2 OLFML1 MGAT4A PLEK2 PBX4 HCK SH3BGRL3 PRICKLE2 HLA-DRB1 TMEM54 CYBB JMJD1C ISG15 ADAM28 CDC42EP5 SURF6 HLA-DMA DOCK2 S1PR3 RORA CCND1 PDE3B F2R NKAP FPR1 CDO1 NKG7 ZNHIT1 SEPTIN7 TNFSF8 AGPAT1 A2M
